Paper: PMC7569059
Source: Rummagene, which extracts columns of genes from supplementary tables. Genes are given as human symbols even where the study used another organism, and not in the table's order.

Column: ott-13-10393.nxml--ENGSID; ott-13-10393.nxml--Genesymbol
Caption: value, and out-of-bag for the univariate regression of the 9 genes are shown in **Table 3**  9- Genes Significantly Associated with the Overall Survival in the Training DatasetHOXD12RNF25CBLN3DOCK3CTNNA1PTPRKDNAJB13NAT1PYGO2
Genes (19): TMEFF1 HPCA CCKBR ASB6 KCNQ2 TP53TG3D MAFA CTAG2 TMEM213 ANKLE1 ISL2 CT45A1 GABRD LHX2 NXF2B DLL3 MAGEA10 SLC16A8 DOC2A

Column: ott-13-10393.nxml--Ensembl_Gene_ID; ott-13-10393.nxml--Symbol
Genes (9): PTPRK CBLN3 HOXD12 DOCK3 PYGO2 NAT1 RNF25 DNAJB13 CTNNA1
